Paper: PMC5390115 (part 24 of 38)
Source: Rummagene, which extracts columns of genes from supplementary tables. Genes are given as human symbols even where the study used another organism, and not in the table's order.

Column: mmc5.xlsx-HUV1-Unnamed_17
Genes (1207): AADAT, ABCA1, ABCA13, ABCC3, ABCC4, ABCC6, ABTB2, ABTB3, ACHE, ACOT1, ACOX2, ACSM5, ACSS3, ACTA1, ACTA2, ACTC1, ACTG2, ACTN2, ACTN3, ACY1, ADAM11, ADAM12, ADAM33, ADAM8, ADAMTS12, ADAMTS14, ADAMTS15, ADAMTS2, ADAMTSL3, ADAMTSL4, ADCYAP1R1, ADGRB1, ADGRB2, ADGRE2, ADORA1, ADRA2C, ADSS1, AFAP1L2, AFF3, AGT, AGTR1, AJAP1, AK5, AKR1B10, AKR1C1, AKR1C2, AKR1C3, ALDH1L2, ALDH3B1, ALPK2, ALPL, AMPD3, ANGPT1, ANK1, ANK2, ANK3, ANKH, ANKRD35, ANO4, AOX1, APCDD1L, APLP1, APOBEC2, APOBEC3C, APOBEC3G, APOC1, APOE, ARC, AREG, ARHGAP22, ARHGAP28, ARHGAP44, ARHGEF25, ARHGEF4, ARHGEF40, ARL4D, ARMC12, ARMH1, ARMH4, ARNT2, ARPP21, ARRDC4, ARSI, ARSL, AS3MT, ASAP3, ASB2, ASB5, ASIC1, ASPHD1, ASS1, ASTN1, ATF3, ATP1A2, ATP2A1, ATP2A3, ATP5MF-PTCD1, ATP6V1B1, ATP6V1G2, ATRNL1, AUTS2, B4GALNT3, B4GALT4, BAALC, BAIAP2L1, BAMBI, BCAS4, BDKRB1, BDKRB2, BDNF, BEGAIN, BEND5, BEND6, BEST1, BHLHE41, BICC1, BLVRA, BMPR1A, BOC, BRSK1, C10orf90, C14orf132, C16orf89, C1QL1, C1QTNF1, C1QTNF7, C1R, C1S, C2, C21orf91, C2orf81, C4A, C5AR1, C7, CA11, CA12, CA9, CACNA1A, CACNA1C, CACNA1H, CACNA1S, CACNG1, CACNG7, CADM1, CADM2, CADPS, CAMK1G, CAMK2A, CAP2, CARNS1, CASP1, CASQ2, CAV3, CCBE1, CCDC102B, CCDC144A, CCDC180, CCDC3, CCDC68, CCDC74B, CCDC8, CCDC80, CCN4, CCND2, CCR10, CD248, CD4, CD44, CD68, CD79A, CDC14B, CDC50B, CDCP1, CDH15, CDH4, CDH6, CDK18, CDK20, CDKN1C, CDKN2B, CDX1, CEBPB, CEBPD, CEMIP, CEND1, CERKL, CES4A, CFD, CHGA, CHGB, CHI3L1, CHN1, CHPF, CHRD, CHRNA1, CHRND, CHRNG, CHST2, CIART, CILP2, CKB, CKM, CLCA2, CLDN11, CLDN23, CLEC3B, CLMP, CLSTN2, CMBL, CMKLR1, CMYA5, CNIH2, CNIH3, CNN1, COL11A1, COL13A1, COL14A1, COL15A1, COL16A1, COL19A1, COL1A1, COL1A2, COL22A1, COL26A1, COL3A1, COL5A3, COL6A1, COL6A2, COL6A3, COL7A1, COL9A2, COL9A3, COLEC11, COLGALT2, COPZ2, COX6A2, COX7A1, COXFA4L2, CPA4, CPE, CPEB1, CPED1, CPNE7, CPQ, CPS1, CPXM1, CPZ, CRABP1, CRABP2, CREB3L1, CRIP1, CRISPLD2, CRMP1, CRYAB, CRYM, CSDC2, CSF1, CSPG4, CSRP2, CST1, CST2, CTHRC1, CTSK, CTTNBP2, CUZD1, CXCL12, CXCL3, CYB5R2, CYBRD1, CYGB, CYP1B1, CYP26B1, CYP2S1, CYP3A7, CYS1, DAAM2, DACT1, DACT3, DBP, DCBLD2, DCC, DCLK1, DCN, DDR1, DDX43, DENND2A, DEPDC7, DERL3, DES, DIPK1A, DIRAS1, DIRAS3, DISP3, DLG3, DLX2, DMBT1, DMKN, DNAH10, DNAH5, DNAI3, DNALI1, DNER, DNM1, DOCK11, DOK7, DRC10, DRP2, DSG2, DSP, DTX3, DTX4, DUSP2, DYNC1I1, EBF1, EBF2, ECM1, ECM2, EDA2R, EDNRA, EEF1A2, EFCC1, EFHB, EFHD1, EFS, EGFLAM, EGFR, EGR1, EGR2, ELF3, ELFN2, ELN, ELOVL4, EMID1, EMILIN1, EMP3, ENC1, ENO3, ENOX1, ENPP1, ENPP2, EPB41L4B, EPDR1, EPHA7, EPHB3, EPS8, EPS8L2, EPSTI1, ERBB3, EREG, ERRFI1, ESPNL, ETV1, EXTL1, EYA1, EYA4, F10, F13A1, F3, FABP3, FAH, FAIM2, FAM110B, FAM131B, FAM13A, FAM13C, FAM149A, FAM162B, FAM167A, FAM180A, FAM20A, FAM20C, FAP, FAT1, FAT2, FBLN1, FBLN2, FBLN5, FBXO2, FBXO32, FBXO41, FCGBP, FERMT1, FGF1, FGF14, FGF2, FGF5, FGF7, FGFR4, FIBCD1, FIBIN, FLRT3, FLVCR2, FMN2, FMOD, FNDC1, FNDC5, FOS, FOSB, FOXC2, FOXD1, FOXD2, FOXF1, FOXF2, FOXL1, FOXP2, FOXQ1, FRZB, FSIP2, FST, FXYD1, FXYD6, FZD1, FZD2, FZD7, G0S2, GABRA2, GADD45B, GADD45G, GAL, GAL3ST4, GALNT5, GAP43, GAREM1, GAS1, GAS7, GATM, GBP3, GDF10, GDF5, GDNF, GEM, GFAP, GFPT2, GGT1, GGT7, GGTLC2, GJB2, GLI1, GLI2, GLIS1, GLT8D2, GP1BB, GPAT2, GPC1, GPC4, GPC6, GPD1, GPM6B, GPNMB, GPR153, GPR37, GPR39, GPR75-ASB3, GPRASP1, GPRASP2, GPRC5C, GPX7, GRAMD2B, GREM1, GRIA4, GRIN2C, GSTM2, GSTM5, GSTT2B, GXYLT2, GYG2, GYPC, H1-2, H2AC18, H2AC19, H2AC6, H2BC12, H2BC21, H2BC5, H3C4, HAAO, HAGHL, HAP1, HAS2, HBA1, HCAR1, HCN2, HDDC2, HECW1, HEPH, HEYL, HGF, HJV, HLF, HOXB5, HOXB6, HPGD, HRC, HS3ST3A1, HS3ST3B1, HSPA12A, HSPA6, HSPB2, HSPB3, HSPB6, HSPB7, ICAM4, ICAM5, ID2, IFI30, IFI44L, IFIT1, IFIT2, IFITM1, IFITM10, IGDCC4, IGF2, IGFBP1, IGFBP3, IGFBP5, IGFBP6, IGFN1, IGLL1, IGSF8, IKZF2, IL11, IL1R1, IL21R, IL36R, IMPA2, INA, INMT, INSC, IP6K3, IQCN, IQSEC3, IRAG1, IRAG2, IRS1, IRS2, IRX2, IRX3, ISLR, ISLR2, ITGA4, ITGA7, ITGA8, ITGB6, ITGBL1, ITIH4, ITM2C, JAKMIP2, JAM2, JMJD7-PLA2G4B, JPH2, JSRP1, KAZALD1, KAZN, KBTBD11, KCNC1, KCNE3, KCNE4, KCNE5, KCNF1, KCNG1, KCNIP2, KCNJ8, KCNK12, KCNK2, KCNMA1, KCNN4, KCNQ4, KCNS3, KIAA0408, KIAA1614, KIAA1755, KLHL31, KLHL41, KLKB1, KLRC2, KLRC3, KLRC4-KLRK1, KLRK1, KRABD1, KREMEN1, KRT17, KY, L1CAM, LAMA1, LAMA2, LAMB3, LAMC3, LARGE1, LARP6, LCNL1, LCP1, LDB3, LEF1, LGALS3, LGALS3BP, LHPP, LIF, LITAF, LMOD1, LMOD2, LMOD3, LOC728392, LOXL1, LOXL3, LOXL4, LPAR1, LRATD1, LRFN5, LRIG1, LRP1, LRP1B, LRP4, LRRC17, LRRC25, LRRC37A, LRRN1, LRRN3, LRRN4CL, LRRTM2, LSAMP, LSP1, LTK, LUM, LY6E, LY6K, LYNX1, LYPD1, LZTS1, MAB21L2, MACROH2A2, MAF, MAFB, MAGED4, MAGED4B, MAMDC2, MAMSTR, MAN1C1, MANBA, MAP1A, MAP9, MAPK10, MAPK15, MAPK8IP1, MEGF10, MEIS3, MEOX2, MEST, MFAP4, MGAT3, MGMT, MICAL1, MICOS10-NBL1, MID1IP1, MLPH, MMD, MMP11, MMP19, MMP23B, MMP3, MOXD1, MPP2, MPZ, MRAS, MRGPRF, MRPS6, MSC, MSX1, MSX2, MT1A, MT1E, MT1F, MT1G, MT1H, MT1M, MT1X, MT2A, MTCL3, MUC20, MUSTN1, MXRA5, MXRA8, MYBPC1, MYBPC2, MYBPH, MYH3, MYH8, MYL1, MYL11, MYL4, MYL9, MYMK, MYO18B, MYO1F, MYO7A, MYOCD, MYOD1, MYOG, MYOM1, MYOM2, MYOM3, MYOZ1, MYOZ2, NAALAD2, NACAD, NBL1, NCAM1, NDN, NDRG2, NEB, NECAB1, NECAB2, NECAB3, NEFL, NEFM, NEO1, NETO1, NGFR, NHS, NIM1K, NKD1, NKD2, NKX6-1, NME1-NME2, NNAT, NOG, NOTCH3, NPC1L1, NPNT, NPR3, NPTX1, NPTXR, NPW, NR0B1, NR1D1, NR1H3, NR2F1, NRIP2, NRXN2, NTM, NTN1, NTNG1, NTRK3, NUP210, NUPR1, NXPH4, OLAH, OLFM2, OLFML1, OLFML2A, OLFML2B, OLFML3, OSCAR, OSR1, OSR2, OTOF, P2RX6, PABPC1L, PACSIN1, PADI2, PAG1, PAK1, PAK6, PALLD, PALM2AKAP2, PAMR1, PAPLN, PAPPA, PAQR5, PARD6G, PARM1, PARP8, PAX8, PCBP3, PCDH18, PCDH7, PCDHGA5, PCDHGC5, PCNX2, PCOLCE, PCSK1N, PDE3B, PDE4C, PDE5A, PDE9A, PDGFC, PDGFRA, PDGFRB, PDZD4, PDZRN3, PEG10, PEG3, PER3, PFKFB4, PGA5, PGAM4, PGAP4, PHGDH, PHYHD1, PIANP, PID1, PIK3R2, PITX2, PITX3, PKDCC, PKIB, PKNOX2, PKP1, PLA2R1, PLAAT4, PLAC9, PLCD4, PLCE1, PLCH2, PLEKHA4, PLEKHB1, PLEKHH2, PLIN2, PLPPR3, PLPPR4, PLTP, PLXDC1, PLXDC2, PLXNC1, PMM1, PODN, POPDC3, POSTN, POU3F1, PPARG, PPARGC1A, PPFIA4, PPFIBP2, PPL, PPP1R14A, PPP1R1B, PPP1R3C, PRDM8, PRG4, PRICKLE2, PRPH2, PRR16, PRRT4, PRRX1, PRRX2, PRSS12, PSD, PSD4, PTGDR2, PTGDS, PTGER2, PTGES, PTGFR, PTGIR, PTGIS, PTN, PTPN13, PTPN3, PTPRN, PTX3, PWWP3B, PXYLP1, PYGM, PYROXD2, QPRT, RAB26, RAB27B, RAB37, RAB3IL1, RADIL, RAMP1, RANBP3L, RAP1GAP2, RAPSN, RARRES2, RASD2, RASL10B, RASL11A, RASL11B, RASL12, RASSF5, RBFOX1, RBM24, RBP1, RCOR2, RDH10, REEP2, REM1, RET, RGMA, RGS10, RGS16, RGS17, RGS2, RGS4, RIMBP3B, RIN1, RIPOR3, RNF112, RNF150, RNF157, RNF175, RNF212, ROBO2, ROBO3, ROR2, RRAD, RTL5, RTN1, RTN4RL1, RUNX1, RUNX2, RYR1, S100A4, S1PR2, S1PR3, SALL1, SALL2, SAMD11, SARDH, SATB2, SCG2, SCG5, SCN2A, SCN4A, SCN4B, SCN7A, SDC1, SDC2, SDC4, SDK1, SECTM1, SELENOM, SELENOP, SEMA3A, SEMA3B, SEMA3C, SEMA5A, SEPTIN1, SEPTIN4, SEPTIN5, SERPINA3, SERPINE2, SERPINF1, SERPING1, SERPINI1, SETBP1, SFMBT2, SFRP1, SFRP2, SGCA, SGCD, SH3BP1, SHANK2, SHC4, SHD, SHOX2, SIDT1, SIM2, SIRPB1, SIX1, SIX2, SIX4, SLC13A3, SLC16A12, SLC16A2, SLC16A6, SLC1A3, SLC20A2, SLC22A17, SLC24A3, SLC25A27, SLC2A12, SLC30A10, SLC38A3, SLC38A4, SLC39A6, SLC4A3, SLC4A4, SLC67A1, SLC6A1, SLC6A12, SLC6A13, SLC6A15, SLC6A7, SLC6A9, SLC7A14, SLC7A8, SLC9A3, SLC9A9, SLITRK2, SLITRK5, SLITRK6, SLN, SMAD7, SMARCD3, SMIM3, SMOC1, SMPX, SMTNL2, SMYD1, SNAI1, SNAI2, SNAP25, SNED1, SNTA1, SNTB1, SNX32, SOCS1, SOD3, SORCS2, SOX11, SOX5, SOX6, SOX8, SOX9, SPATA18, SPATS2L, SPEG, SPIN2A, SPIRE2, SPON2, SPTLC3, SRGAP3, SRL, SRPK3, SRRM3, SSBP2, SSC5D, SSPN, ST6GALNAC2, ST8SIA1, ST8SIA2, STAC3, STAMBPL1, STBD1, STC2, STEAP3, STIMATE-MUSTN1, STMN3, STRA6, STX1B, STXBP6, SUGCT, SUSD2, SV2A, SVEP1, SYNDIG1, SYNGR1, SYNPO2, SYNPO2L, SYPL2, SYT14, SYT7, SYTL2, SYTL5, TAF7L, TAGLN, TBC1D3, TBX15, TBX2, TBX3, TBX4, TBX5, TBXAS1, TCEA3, TCEAL7, TCF21, TCF7, TEAD3, TEF, TENM4, TENT5A, TENT5B, TEX101, TF, TFAP2C, TFF3, TGFB2, TGFB3, TGFBI, THBS2, THNSL2, THRB, THY1, TIAM1, TIMP1, TIMP3, TIMP4, TLCD1, TLR2, TM6SF2, TMEFF2, TMEM100, TMEM108, TMEM116, TMEM119, TMEM132B, TMEM132D, TMEM198, TMEM200B, TMEM26, TMEM35A, TMEM8B, TMEM92, TMSB15A, TMT1A, TMT1B, TMTC1, TNC, TNFAIP6, TNFRSF11B, TNFRSF19, TNFSF11, TNFSF13B, TNNC1, TNNC2, TNNI1, TNNI2, TNNT1, TNNT2, TNNT3, TOB1, TP63, TPBG, TPCN1, TPM2, TPPP3, TREM1, TRHDE, TRIB2, TRIL, TRIM36, TRIM54, TRIM55, TRIM62, TRIM72, TRIM9, TRNP1, TRO, TRPA1, TRPC4, TRPC6, TRPV2, TSLP, TSPAN7, TSPYL5, TUB, TUBA8, TUBB2B, TUFT1, TUSC3, TWIST1, TXNIP, UBASH3B, UCN2, UNC45B, UNC5C, UST, VANGL2, VASH2, VASN, VAT1L, VCAM1, VCAN, VDR, VEGFA, VGF, VSIG10L, VSNL1, VSTM4, VWA1, VWA5A, WFDC1, WFIKKN1, WFIKKN2, WNT11, WNT16, WNT4, WNT5A, WNT5B, XIRP1, YAP1, ZAP70, ZCCHC12, ZCCHC24, ZFHX4, ZIC1, ZIC2, ZIC4, ZIC5, ZNF135, ZNF154, ZNF334, ZNF385A, ZNF415, ZNF423, ZNF433, ZNF454, ZNF503, ZNF506, ZNF558, ZNF559-ZNF177, ZNF667, ZNF844, ZNF853, ZP1, ZSCAN18

Column: mmc5.xlsx-HUV1-Unnamed_18
Genes (1474): A4GALT, AADAT, ABAT, ABCA1, ABCA13, ABCC3, ABCC4, ABI3BP, ABTB2, ABTB3, ACHE, ACOX2, ACSL3, ACSS3, ACTA1, ACTA2, ACTC1, ACTG2, ACTN2, ACTN3, ACVR1C, ACY1, ADAM12, ADAM33, ADAMTS12, ADAMTS14, ADAMTS15, ADAMTS2, ADAMTSL3, ADAMTSL4, ADAP2, ADCYAP1R1, ADGRA2, ADGRB1, ADGRB2, ADGRD1, ADGRE2, ADGRL3, ADORA1, ADPRHL1, ADSS1, AEBP1, AFAP1L2, AFF2, AFF3, AGT, AGTR1, AIF1L, AJAP1, AK5, AKR1C1, AKR1C2, AKR1C3, ALCAM, ALDH1L2, ALDH3B1, ALDOC, ALPK2, ALPL, AMPD1, AMPD3, ANGPT1, ANK1, ANK2, ANK3, ANKH, ANKRD34A, ANKRD35, ANO4, ANTXR1, AOX1, AP3S2, APBA1, APCDD1L, APLP1, APOBEC2, APOBEC3C, APOBEC3G, APOC1, APOD, APOE, ARC, AREG, ARHGAP22, ARHGAP28, ARHGAP44, ARHGEF25, ARHGEF4, ARHGEF40, ARID5B, ARMC12, ARMH1, ARMH4, ARNT2, ARPP21, ARRDC4, ARSI, ASAP3, ASB2, ASB5, ASIC1, ASPN, ASS1, ASTN1, ASXL3, ATF3, ATL1, ATP10A, ATP1A2, ATP1B4, ATP2A1, ATP2A3, ATP5MF-PTCD1, ATRNL1, AUTS2, AVPI1, AXL, B3GALT2, B3GNT9, B4GALNT3, B4GALT4, BAALC, BAG2, BAIAP2L1, BCAS4, BCL9, BDKRB1, BDKRB2, BDNF, BEGAIN, BEND5, BEND6, BEX2, BHLHE41, BICC1, BLNK, BMP4, BMPR1A, BOC, BRINP2, BRSK1, C10orf71, C11orf87, C12orf75, C14orf132, C16orf89, C1QL1, C1QTNF1, C1QTNF7, C1R, C1S, C2, C21orf91, C3orf18, C4A, C4B, C6orf132, C7, CA12, CA9, CACNA1A, CACNA1C, CACNA1G, CACNA1H, CACNA1S, CACNA2D4, CACNB1, CACNG1, CACNG7, CADM1, CADM2, CADPS, CALB2, CAMK1G, CAMK2A, CAMK4, CAND2, CAP2, CAPN6, CARNS1, CASP1, CASQ2, CASS4, CAV3, CBLN3, CBR1, CCDC102B, CCDC136, CCDC144A, CCDC152, CCDC3, CCDC68, CCDC74B, CCDC8, CCDC80, CCN4, CCN5, CCND2, CD248, CD302, CD36, CD4, CD44, CD68, CDC14B, CDC50B, CDCP1, CDH11, CDH15, CDH17, CDH4, CDH6, CDK14, CDK18, CDK20, CDK6, CDKN1C, CDKN2A, CDKN2B, CDO1, CDON, CEBPB, CEBPD, CEMIP, CERKL, CES1, CFD, CFTR, CHGA, CHGB, CHI3L1, CHI3L2, CHN1, CHPF, CHRD, CHRM2, CHRNA1, CHRNB1, CHRND, CHRNG, CHST2, CHST6, CIART, CILP, CILP2, CKB, CKM, CKMT2, CLCA2, CLDN11, CLDN23, CLEC3B, CLGN, CLIP3, CLMN, CLMP, CLSTN2, CLU, CMBL, CMKLR1, CMYA5, CNIH2, CNIH3, CNN1, CNNM2, CNTN3, CNTNAP4, COBL, COL11A1, COL12A1, COL13A1, COL14A1, COL15A1, COL16A1, COL19A1, COL1A1, COL1A2, COL22A1, COL25A1, COL26A1, COL2A1, COL3A1, COL4A3, COL4A5, COL4A6, COL5A3, COL6A1, COL6A2, COL6A3, COL7A1, COL8A1, COL8A2, COL9A2, COL9A3, COLEC10, COLGALT2, COPZ2, CORO2B, COX6A2, COX7A1, COXFA4L2, CPA4, CPE, CPEB1, CPED1, CPNE7, CPQ, CPS1, CPXM1, CPZ, CRABP1, CRABP2, CREB3L1, CRIP1, CRISPLD2, CRMP1, CRYAB, CRYZ, CSDC2, CSF1, CSMD1, CSMD3, CSPG4, CSRNP3, CSRP2, CSRP3, CST1, CST2, CTF1, CTHRC1, CTSK, CTSL, CTTNBP2, CXCL12, CXCL3, CXCL6, CYB5R2, CYBRD1, CYGB, CYP1B1, CYP26B1, CYP2J2, CYP2S1, CYP3A7, CYS1, DAAM2, DACT1, DACT3, DBP, DCBLD2, DCC, DCLK1, DCN, DDN, DDR1, DDR2, DDX43, DEF6, DENND2A, DENND2B, DENND2D, DEPDC7, DERL3, DES, DGKG, DHCR24, DIO2, DIP2C, DIPK1A, DIRAS1, DIRAS3, DISP3, DKK2, DLG2, DLG3, DLG5, DLK1, DLX2, DMBT1, DMKN, DNAH10, DNAH5, DNAI3, DNALI1, DNER, DNM1, DOCK11, DOCK2, DOCK7, DOK6, DOK7, DRAXIN, DRP2, DSEL, DSG2, DSP, DTX1, DTX3, DTX4, DUSP2, DYNC1I1, DYRK2, EBF2, ECM1, ECM2, EDA2R, EDNRA, EEF1A2, EEIG2, EFCC1, EFHD1, EFNA5, EFNB3, EFS, EGFLAM, EGFR, EGR1, EGR2, ELF3, ELFN1, ELFN2, ELN, ELOVL3, ELOVL4, ELOVL6, EMILIN1, EMP3, ENC1, ENO3, ENOX1, ENPP1, ENPP2, EPB41L4B, EPDR1, EPHA3, EPHA7, EPHB2, EPHB3, EPS8, EPS8L2, EPSTI1, ERAP2, ERBB2, ERBB3, EREG, ERICH3, ERRFI1, ESPNL, ETV1, ETV4, EXTL1, EYA4, F10, F13A1, F2RL2, F3, FABP3, FAH, FAIM2, FAM110B, FAM131B, FAM13A, FAM13C, FAM162B, FAM167A, FAM180A, FAM20A, FAM20C, FAP, FARP1, FAT1, FBLN1, FBLN2, FBLN5, FBN2, FBXO2, FBXO32, FBXO41, FCGBP, FERMT1, FGF1, FGF14, FGF2, FGF5, FGF7, FGFBP2, FGFR4, FHOD3, FIBCD1, FIBIN, FILIP1L, FITM1, FLRT2, FLRT3, FLVCR2, FMN1, FMN2, FMOD, FN1, FNDC1, FNDC5, FOXC2, FOXD1, FOXF1, FOXF2, FOXL1, FOXL2, FOXP2, FOXQ1, FRMPD1, FRZB, FSIP2, FST, FXYD1, FXYD6, FZD1, FZD2, FZD7, G0S2, GABRA2, GABRB1, GADD45B, GADD45G, GAL, GAL3ST4, GALNT5, GAMT, GAP43, GAREM1, GAS1, GAS6, GAS7, GATM, GBP3, GDF5, GDNF, GEM, GFPT2, GFRA1, GGT1, GGT7, GJA3, GJB2, GJD4, GK, GLCCI1, GLI1, GLI2, GLIS1, GLT8D2, GP1BB, GPC1, GPC4, GPC6, GPM6B, GPNMB, GPR153, GPR37, GPR39, GPRASP1, GPRC5C, GPX7, GRAMD2B, GREM1, GRIA1, GRIA4, GRIP2, GSTM2, GSTM5, GSTT2B, GTF2H2C_2, GXYLT2, GYG2, H2AC6, H2BC5, HAAO, HACD1, HAGHL, HAPLN4, HAS2, HBA1, HCN2, HDDC2, HECW1, HEPH, HES6, HEYL, HGF, HHAT, HJV, HK2, HOXB5, HOXB6, HRC, HS3ST3A1, HS3ST3B1, HSD11B1, HSPA12A, HSPA2, HSPA6, HSPB2, HSPB3, HSPB6, HSPB7, HSPB8, ICAM5, ID1, ID2, ID4, IFI30, IFI44L, IFIT1, IFITM1, IFITM10, IGDCC3, IGDCC4, IGF2, IGFBP1, IGFBP3, IGFBP5, IGFBP6, IGFN1, IGLON5, IGSF1, IGSF3, IKZF2, IL11, IL17B, IL17RD, IL18R1, IL1R1, IL21R, IL34, IL36R, IL7R, IMPA2, INA, INMT, INSC, INSYN2A, IP6K3, IQSEC3, IRAG1, IRS1, IRS2, IRX2, IRX3, IRX5, ISLR, ISLR2, ITGA4, ITGA7, ITGA8, ITGB1BP2, ITGB6, ITGB8, ITGBL1, ITM2C, JAKMIP2, JAM2, JPH2, JSRP1, KAZALD1, KCNA1, KCNA3, KCNC1, KCND1, KCND2, KCNE4, KCNE5, KCNF1, KCNG1, KCNJ6, KCNK17, KCNK2, KCNMA1, KCNN4, KCNQ4, KDELR3, KDF1, KHDC1, KIAA1614, KIAA1755, KIF26B, KLHL30, KLHL31, KLHL40, KLHL41, KLRC3, KLRK1, KRABD1, KREMEN1, KREMEN2, KRT17, KY, KYNU, L1CAM, LAD1, LAMA1, LAMA2, LAMB3, LAMC2, LAMC3, LARGE1, LARP6, LCNL1, LDB3, LDLR, LEF1, LGALS3, LGALS3BP, LGR6, LIF, LIFR, LIN7A, LITAF, LMO7, LMOD1, LMOD2, LMOD3, LNPK, LOC728392, LOXL1, LOXL3, LOXL4, LPAR1, LPAR4, LPIN3, LRATD1, LRFN5, LRIG1, LRP1, LRP1B, LRP4, LRRC1, LRRC14B, LRRC17, LRRC39, LRRC66, LRRN1, LRRN3, LRRN4CL, LRRTM2, LSAMP, LSP1, LTBP2, LTBP4, LTK, LUM, LY6E, LYNX1, LYPD1, LYPD3, LZTS1, MAB21L1, MAB21L2, MACROH2A2, MAFA, MAFB, MAGED4, MAGED4B, MAGEL2, MAMDC2, MAMSTR, MAN1C1, MANBA, MAP1A, MAP1LC3C, MAP3K20, MAP9, MAPK10, MAPK15, MAPK8IP1, MASP1, MATN2, MATN3, MB, MBNL3, MCHR1, MCOLN3, MDGA1, MEGF10, MEIS1, MEIS3, MEOX2, MEST, MFAP4, MGAT3, MGMT, MICAL1, MID1IP1, MLPH, MMD, MMP11, MMP19, MMP23B, MMP3, MMP8, MOB3B, MORC4, MOXD1, MPP2, MR1, MRAP2, MRAS, MRC2, MRGPRF, MROH7, MRPS6, MSC, MSX2, MT1A, MT1E, MT1G, MT1M, MT1X, MT2A, MTCL3, MUC1, MUC12, MUC20, MUSK, MUSTN1, MXRA5, MXRA8, MYBPC1, MYBPC2, MYBPH, MYF5, MYF6, MYH2, MYH3, MYH7, MYH8, MYL1, MYL11, MYL4, MYL5, MYL9, MYMK, MYO15A, MYO18B, MYO1F, MYOCD, MYOD1, MYOG, MYOM1, MYOM2, MYOM3, MYOT, MYOZ1, MYOZ2, MYPN, NACAD, NAV3, NBL1, NBPF10, NCAM1, NDN, NDNF, NDP, NDRG2, NDST3, NDUFC2-KCTD14, NEB, NECAB3, NEFL, NEFM, NEO1, NETO1, NEXN, NFIL3, NFIX, NGFR, NHS, NIBAN1, NIM1K, NKD2, NKX6-1, NMRK2, NNAT, NOG, NOTCH2, NOTCH3, NPC1L1, NPNT, NPR3, NPTX1, NPTXR, NR1D1, NR1H3, NR2F1, NR2F2, NRK, NSG1, NTM, NTN1, NTNG1, NTNG2, NTRK3, NUDT10, NUPR1, NXPH4, OBSCN, OBSL1, OLFM2, OLFML1, OLFML2A, OLFML2B, OLFML3, OPLAH, OSBPL6, OSMR, OSR1, OSR2, OTOF, OXER1, P2RX5, P2RX6, P4HA2, PABPC1L, PACSIN1, PADI2, PAG1, PAK1, PALLD, PALM2AKAP2, PAMR1, PAPLN, PAPPA, PAQR5, PARD3, PARD6G, PARM1, PARP8, PCBP3, PCDH18, PCDH20, PCDH7, PCDH9, PCDHGA2, PCDHGA4, PCDHGA5, PCDHGA7, PCDHGB1, PCDHGB2, PCDHGB3, PCDHGC5, PCNX2, PCOLCE, PDE3B, PDE4C, PDE4DIP, PDE5A, PDE9A, PDGFC, PDGFRA, PDGFRB, PDGFRL, PDLIM3, PDPN, PDZD2, PDZD4, PDZRN3, PEDS1-UBE2V1, PEG10, PEG3, PER3, PFKFB4, PGAP4, PGBD5, PGM1, PGR, PHGDH, PHYHD1, PIANP, PID1, PIK3R2, PITX1, PITX2, PKDCC, PKIB, PKNOX2, PKP1, PLA2R1, PLAAT4, PLAC9, PLAT, PLCE1, PLCH2, PLEKHA4, PLEKHA6, PLEKHB1, PLEKHH2, PLIN2, PLIN4, PLPP7, PLPPR3, PLPPR4, PLTP, PLXDC1, PLXDC2, PLXNC1, PMM1, PODN, POPDC1, POPDC3, POSTN, PPARG, PPARGC1A, PPFIA2, PPFIA4, PPFIBP2, PPL, PPM1E, PPM1L, PPP1R14A, PPP1R1B, PPP1R3C, PRDM8, PRG4, PRICKLE2, PRKAA2, PRKAG3, PRKCA, PRKCZ, PRKG2, PRLR, PRPH2, PRR16, PRRT2, PRRT3, PRRT4, PRRX1, PRRX2, PRSS12, PRSS35, PRUNE2, PSAT1, PSD, PSD3, PSD4, PTGDR2, PTGDS, PTGER2, PTGER4, PTGES, PTGFR, PTGIR, PTGIS, PTN, PTPN13, PTPN3, PTPRN, PTPRO, PTPRS, PTPRU, PTX3, PWWP3B, PXYLP1, PYGM, PYROXD2, QPRT, RAB27B, RAB3IL1, RADIL, RAMP1, RANBP3L, RAP1GAP2, RAPSN, RARRES2, RASL10B, RASL11B, RASL12, RASSF4, RASSF5, RBFOX1, RBM20, RBM24, RBM47, RBP1, RCAN3, RCOR2, RDH10, REEP1, REEP2, REM1, RET, RFX8, RGMA, RGPD8, RGS10, RGS16, RGS17, RGS2, RGS4, RIPOR2, RIPOR3, RNASEL, RNF112, RNF128, RNF150, RNF157, RNF175, RNF212, ROBO2, ROBO3, ROR2, RPS6KA6, RRAD, RTL5, RTN1, RTN4RL1, RUNX1, RUNX2, RYR1, S100A4, S1PR2, S1PR3, SACK1H, SALL1, SALL2, SAMD11, SARDH, SARM1, SATB2, SCARA3, SCG2, SCG5, SCN2A, SCN4A, SCN4B, SCN7A, SCUBE3, SDC1, SDC2, SDK1, SDK2, SECTM1, SELENOP, SEMA3A, SEMA3B, SEMA3C, SEMA5A, SEPTIN11, SEPTIN4, SEPTIN5, SERPINA3, SERPINE2, SERPINF1, SERPING1, SERPINI1, SERTAD4, SESN3, SETBP1, SEZ6L2, SFMBT2, SFRP1, SFRP2, SGCA, SGCD, SGCG, SH2D4A, SH3BP1, SH3KBP1, SHANK2, SHC4, SHD, SHISA2, SHOX2, SIDT1, SIM2, SIX1, SIX2, SIX4, SLC13A3, SLC14A1, SLC16A12, SLC16A2, SLC16A6, SLC1A3, SLC20A1, SLC22A17, SLC22A3, SLC24A3, SLC29A2, SLC29A4, SLC2A10, SLC2A11, SLC2A12, SLC30A10, SLC38A4, SLC38A5, SLC39A6, SLC45A1, SLC4A3, SLC4A4, SLC5A3, SLC67A1, SLC6A1, SLC6A12, SLC6A13, SLC6A15, SLC6A9, SLC7A14, SLC7A8, SLC9A3, SLC9A9, SLCO2A1, SLITRK2, SLITRK4, SLITRK5, SLITRK6, SLN, SMAD7, SMARCD3, SMIM3, SMN1, SMO, SMPX, SMYD1, SNAI1, SNAI2, SNAP25, SNCB, SNED1, SNTA1, SNTB1, SNX18, SNX32, SOBP, SOCS1, SOD3, SORCS2, SORL1, SOWAHB, SOX11, SOX5, SOX6, SOX9, SPATA13, SPATA18, SPATS2L, SPEG, SPIN2A, SPIRE2, SPON1, SPON2, SPTLC3, SRGAP3, SRL, SRPK3, SRRM3, SSBP2, SSC5D, SSPN, ST14, ST6GALNAC2, ST6GALNAC5, ST8SIA1, ST8SIA2, STAC3, STAMBPL1, STBD1, STC2, STEAP2, STEAP3, STMN3, STOX2, STRA6, STX1B, STXBP6, SUGCT, SUSD2, SV2A, SVEP1, SYN1, SYNC, SYNDIG1, SYNPO2, SYNPO2L, SYPL2, SYT12, SYT17, SYT6, SYT7, SYTL2, SYTL5, TAF7L, TAGLN, TAGLN3, TAS1R1, TBC1D19, TBX1, TBX15, TBX2, TBX3, TBX4, TBX5, TBXAS1, TCEA3, TCEAL7, TCF21, TCF7, TDO2, TEAD3, TEF, TENM4, TENT5A, TENT5B, TENT5C, TF, TFAP2C, TFF3, TGFB2, TGFB3, TGFBI, THBS2, THBS4, THNSL2, THRB, THY1, TIAM1, TIMP1, TIMP3, TIMP4, TLCD1, TLN2, TLR2, TLR3, TMEFF2, TMEM100, TMEM108, TMEM116, TMEM119, TMEM132B, TMEM132D, TMEM158, TMEM171, TMEM182, TMEM198, TMEM200B, TMEM200C, TMEM26, TMEM35A, TMEM8B, TMEM92, TMOD1, TMSB15A, TMT1A, TMT1B, TMTC1, TNC, TNFAIP6, TNFAIP8, TNFRSF11B, TNFRSF12A, TNFRSF19, TNFSF11, TNNC1, TNNC2, TNNI1, TNNI2, TNNT1, TNNT2, TNNT3, TOB1, TOX2, TPBG, TPCN1, TPM2, TPPP3, TRABD2A, TRDN, TREM1, TREM2, TRHDE, TRIB2, TRIL, TRIM36, TRIM39-RPP21, TRIM54, TRIM55, TRIM62, TRIM72, TRIM9, TRNP1, TRO, TRPA1, TRPC4, TRPS1, TRPV2, TSHZ2, TSLP, TSPAN33, TSPAN7, TSPOAP1, TSPYL5, TTN, TTYH2, TUB, TUBA8, TUBB2A, TUBB2B, TUSC3, TWIST1, TWIST2, TXLNB, TXNIP, UBASH3B, UCN2, UCP2, UNC45B, UNC5C, UNC5D, USP18, USP2, UST, UTS2R, VANGL2, VASH2, VASN, VAT1L, VCAM1, VCAN, VDR, VEGFA, VGF, VGLL2, VGLL3, VPS37D, VSIG10L, VSTM2L, VSTM4, VWA1, VWA5A, WFDC1, WFIKKN1, WFIKKN2, WNT11, WNT16, WNT4, WNT5A, WNT5B, XIRP1, XIRP2, YAP1, ZBTB7C, ZCCHC12, ZCCHC24, ZFHX4, ZIC1, ZIC2, ZIC4, ZIC5, ZIK1, ZNF135, ZNF154, ZNF239, ZNF385A, ZNF385D, ZNF415, ZNF433, ZNF439, ZNF454, ZNF558, ZNF560, ZNF662, ZNF667, ZNF844, ZNF853, ZNG1E, ZP1, ZSCAN18

Column: mmc5.xlsx-HUV1-Unnamed_19
Genes (1249): A2M, ABAT, ABCA1, ABCA13, ABCA4, ABTB1, ABTB2, ACAT2, ACOT1, ACOX2, ACSM5, ACSS3, ACTA1, ACTA2, ACTC1, ACTG2, ADAM12, ADAM33, ADAM8, ADAMTS12, ADAMTS14, ADAMTS15, ADAMTS2, ADAMTS5, ADAMTSL4, ADAP2, ADARB1, ADCY9, ADD3, ADGRB2, ADGRL3, ADM, ADM2, ADRA2C, AFAP1L2, AFF3, AGAP9, AGMO, AGTR1, AIG1, AJAP1, AK4, AKR1C1, AKT2, ALDH1L2, ALDH3B1, ALDH5A1, ALDOC, ALPK2, ALPL, AMPD3, ANK1, ANK2, ANKH, ANKRD34A, ANKRD35, ANTXR1, AOX1, APBA1, APOBEC3C, APOBEC3G, APOE, APOL6, AQP1, AREG, ARHGAP44, ARHGAP6, ARHGEF25, ARHGEF40, ARHGEF5, ARHGEF6, ARHGEF9, ARID3A, ARID5B, ARL4C, ARL4D, ARNT2, ARPP21, ARRDC4, ARSI, AS3MT, ASAH1, ASB2, ASB5, ASIC1, ASNS, ASS1, ASXL3, ATL1, ATP10A, ATP1A2, ATP5MF-PTCD1, ATP6V1G2, ATRNL1, B3GALT2, B3GNT9, B4GALT4, BAALC, BACH1, BAIAP2L1, BAMBI, BANK1, BCHE, BDKRB1, BDKRB2, BEGAIN, BEND5, BEND6, BEST1, BEX1, BHLHE41, BICC1, BIRC3, BMPR1A, BNIP3, BOC, BRSK1, BTBD8, C10orf90, C14orf132, C17orf107, C1QTNF1, C1QTNF7, C1R, C1S, C1orf198, C2orf72, C3orf18, C6orf132, C7, CA11, CA12, CA9, CABP1, CACNA1A, CACNA1C, CACNA1H, CADM1, CADM4, CADPS, CALD1, CAMK1D, CAMK1G, CAMK2D, CAND2, CAP2, CARNS1, CASP1, CASQ2, CASS4, CATSPERT, CCBE1, CCDC102A, CCDC102B, CCDC144A, CCDC180, CCDC3, CCDC8, CCDC80, CCDC81, CCDC89, CCL2, CCL20, CCN4, CCND2, CCR7, CD248, CD4, CD82, CD83, CDC14B, CDCP1, CDH15, CDH6, CDK15, CDK18, CDK20, CDKN1C, CDX1, CEBPB, CEBPD, CELSR3, CEMIP, CERKL, CFAP300, CFB, CFD, CHAC1, CHPF, CHRD, CHRNA1, CHRND, CHRNG, CHST15, CHST2, CIART, CITED2, CKB, CKM, CLCA2, CLDN1, CLEC3B, CLIP3, CLMN, CLSTN2, CLTCL1, CMKLR1, CMKLR2, CNIH2, CNIH3, CNN1, CNR1, COCH, COL10A1, COL11A1, COL12A1, COL15A1, COL16A1, COL1A1, COL1A2, COL21A1, COL22A1, COL3A1, COL5A3, COL6A1, COL6A2, COL6A3, COL7A1, COL8A2, COL9A2, COLGALT2, COPZ2, CORIN, CORO2B, COX7A1, COXFA4L2, CPA4, CPE, CPEB2, CPED1, CPM, CPNE7, CPQ, CPS1, CPXM1, CPZ, CRABP1, CRABP2, CRACR2B, CREB3L1, CRISPLD2, CRYBB2, CSAG1, CSDC2, CSF1, CSPG4, CSRP2, CST1, CTF1, CTHRC1, CTSK, CTTNBP2, CX3CL1, CXCL12, CXXC5, CYB5A, CYB5R2, CYBRD1, CYGB, CYP1B1, CYP26B1, CYP4V2, CYP51A1, CYS1, CYTH3, DAAM2, DACT1, DACT3, DCC, DCDC2, DCHS2, DCLK1, DCN, DDIT3, DDIT4, DDR1, DDX43, DENND2A, DENND2B, DEPDC7, DES, DGKG, DGKI, DIPK1A, DIRAS1, DIRAS2, DLG3, DMD, DNAH10, DNAI3, DNAJC25-GNG10, DNAJC6, DNALI1, DNER, DNM1, DOCK11, DPPA4, DRP2, DSEL, DSG2, DSP, DTX3, DTX4, DUSP10, DUSP5, DYNC1I1, DYNC2H1, EBF1, EBF2, EBF3, EBI3, ECM1, ECM2, EDA2R, EDIL3, EDNRA, EFEMP2, EFHD1, EFS, EGFLAM, EGFR, EGLN3, EGR1, EHD3, EMB, EMILIN1, EMILIN2, EMILIN3, ENO2, ENOX1, ENPEP, ENPP2, ENTREP2, EPB41L1, EPDR1, EPHA7, EPHB3, EPS8, EPS8L2, EPSTI1, ERAP2, EREG, ERICH5, ESPNL, EXTL1, EYA1, EYA4, F10, F13A1, F2RL2, F3, FABP3, FADS1, FADS2, FAM110B, FAM131B, FAM13A, FAM149A, FAM162B, FAM167A, FAM180A, FAP, FAT1, FAXDC2, FBLN1, FBLN2, FBN1, FDFT1, FGF1, FGF11, FGF14, FGF5, FGF7, FHL1, FIBCD1, FIBIN, FILIP1L, FLG, FLT3LG, FLVCR2, FMN1, FMN2, FMO3, FMOD, FN1, FNDC1, FNDC10, FNDC5, FOXD1, FOXF2, FOXL1, FOXP2, FOXQ1, FRRS1, FRZB, FXYD6, FZD1, FZD2, FZD7, G0S2, GAA, GABRA2, GALNT15, GALNT18, GALNT3, GALNT5, GAP43, GAREM1, GARNL3, GAS1, GAS6, GAS7, GBP1, GBP3, GCNT4, GDF5, GEM, GFPT2, GFRA1, GGT1, GGT7, GGTLC2, GIPC3, GLI1, GLIS1, GLIS3, GLT8D2, GLYATL1, GNG2, GPC4, GPC6, GPM6B, GPNMB, GPR155, GPR156, GPR39, GPR85, GPRASP1, GPRC5C, GPX7, GRAMD2B, GREM1, GRIA1, GRIN2A, GSN, GSTM2, GSTM5, GSTT2, GXYLT2, GYG2, GYPC, H1-2, H2AC6, H2BC21, H2BC5, HACD4, HAS2, HCAR1, HCN2, HDAC9, HDDC2, HECW1, HEPH, HEYL, HGF, HHAT, HHIPL1, HIF1A, HIVEP2, HLA-B, HLA-DPB1, HLA-F, HLA-G, HMGCR, HMGCS1, HNMT, HOXB5, HS3ST3A1, HS3ST3B1, HSD11B1L, HSD17B2, HSD3B7, HSPA12A, HSPA1L, HSPA2, HSPB6, HSPB7, HTR2B, IDI1, IFI44L, IFI6, IFIT1, IFIT2, IFIT3, IFIT5, IFITM1, IFITM10, IGDCC4, IGF2, IGFBP1, IGFBP2, IGFBP3, IGFBP4, IGFBP5, IGFBP6, IGFN1, IGSF10, IHO1, IKZF2, IL11, IL11RA, IL1R1, IL21R, INA, INHBE, INMT, INSC, INSIG1, IP6K3, IQSEC2, IQSEC3, IRAG1, IRF1, IRS1, IRS2, IRX3, IRX5, ISLR, ITGA1, ITGA10, ITGA11, ITGA3, ITGA4, ITGA7, ITGA8, ITGBL1, ITM2C, JAK3, JAKMIP2, JAM2, JDP2, JMJD7-PLA2G4B, JPH2, JSRP1, KANK2, KAZN, KBTBD11, KCNA1, KCND1, KCNE3, KCNE4, KCNG1, KCNJ12, KCNJ6, KCNJ8, KCNK2, KCNMA1, KCNN4, KCNQ3, KCNS1, KCNT2, KCTD11, KIAA1217, KIAA1614, KIAA1755, KIF17, KIF26B, KIF5A, KIRREL3, KITLG, KLF4, KLF8, KLHL41, KLRC2, KLRC3, KLRC4-KLRK1, KRABD1, KREMEN1, KRT34, KRTAP1-5, L1CAM, LAMA1, LAMA2, LARGE1, LARP6, LAYN, LBH, LCE2A, LCTL, LDHD, LDLR, LGALS3, LGALS3BP, LGR5, LHPP, LIF, LIN7A, LIPA, LITAF, LMO7, LMOD1, LNPK, LOC728392, LOXL1, LOXL3, LOXL4, LPAR1, LPIN3, LRATD1, LRFN5, LRIG1, LRP1, LRP4, LRRC17, LRRN3, LRRN4CL, LRRTM3, LSAMP, LSP1, LSS, LUM, LURAP1L, LY6K, LY75-CD302, LYNX1, LZTS1, MAB21L2, MACROH2A2, MAF, MAGEA12, MAGED4B, MAMDC2, MAN1A1, MAN1C1, MANBA, MAP1A, MAP3K7CL, MAP9, MAPK10, MAPT, MASP1, MATN2, MBP, MEGF10, MEIS3, MELTF, MEOX2, METRNL, MFAP4, MFAP5, MFGE8, MGAM, MGAT3, MGLL, MGMT, MID1IP1, MLLT3, MLPH, MME, MMP19, MMP23B, MN1, MNMIP1, MOXD1, MPP2, MPP4, MPP7, MR1, MRAS, MRGPRF, MSC, MSMO1, MSTN, MSX1, MT1G, MT3, MTCL3, MUC1, MUSK, MVD, MXI1, MXRA5, MXRA8, MYBPH, MYF5, MYH3, MYH7, MYH8, MYL1, MYL11, MYL9, MYLK, MYO18A, MYO18B, MYO1B, MYOCD, MYOD1, MYOG, MYOM1, MYPN, MYRF, MYSM1, NAALAD2, NAALADL1, NACAD, NAGS, NBL1, NBPF3, NCAM1, NCKAP5, NCOA2, NDN, NDRG1, NDUFC2-KCTD14, NECAB3, NEDD8-MDP1, NEFL, NEFM, NEO1, NETO1, NGEF, NGFR, NHS, NIBAN1, NID2, NIM1K, NIPAL3, NKAPL, NKX6-1, NLRP10, NME1-NME2, NMNAT2, NOTCH3, NPAS1, NPNT, NPR3, NPTX1, NR1H3, NR4A2, NRXN2, NT5E, NTM, NTNG1, NTRK3, NUAK2, NUPR1, NXPH4, OBSL1, OLAH, OLFM2, OLFML1, OLFML2A, OLFML3, OPLAH, OSMR, OSR1, OXTR, P2RX6, P3H2, P4HA1, P4HA2, PABPC1L, PAG1, PAK1, PALLD, PALM2AKAP2, PAMR1, PAPLN, PAPPA, PAQR5, PARP8, PAX8, PBX1, PC, PCBP3, PCDH18, PCDHGA10, PCDHGA2, PCDHGA3, PCDHGA4, PCDHGA5, PCDHGA6, PCDHGA7, PCDHGB2, PCDHGB3, PCDHGC3, PCDHGC5, PCOLCE, PCSK9, PDE4DIP, PDE5A, PDE9A, PDGFC, PDGFRA, PDGFRB, PDK1, PDK2, PDLIM2, PDZD2, PDZD4, PDZRN3, PEG10, PEG3, PEX6, PFKFB2, PFKFB4, PGAM4, PGAP4, PGM1, PHGDH, PHLDA1, PHYHD1, PIANP, PID1, PIK3CD, PIK3R2, PIP5KL1, PKDCC, PKIB, PKNOX2, PKP1, PLA2G3, PLA2G6, PLAAT4, PLCB4, PLCE1, PLCH2, PLEKHA2, PLGLB1, PLPP7, PLPPR4, PLXDC2, PMM1, PNMA6A, PNMA8B, PNPLA3, POPDC3, POU2F2, PPARA, PPARG, PPFIA3, PPFIA4, PPL, PPM1H, PPP1R14A, PPP1R1B, PPP1R3C, PPP1R3G, PRDM8, PRICKLE2, PRKAA2, PRKCA, PRKCZ, PRKN, PRPH2, PRR16, PRRX1, PRRX2, PRSS12, PSCA, PSD4, PSMB9, PTGDR2, PTGDS, PTGER2, PTGES, PTGIS, PTN, PTPN13, PTPN3, PTPRN, PTPRN2, PTPRU, PWWP3B, PXYLP1, PYGB, PYGM, PYROXD2, QPRT, RAB20, RAB27B, RAB3IL1, RAI2, RAMP1, RANBP3L, RAP1GAP2, RAPSN, RASA4, RASGRF2, RASGRP2, RASL10B, RASSF4, RBM20, RBM24, RBP1, RBPJ, RCAN1, RCAN2, RCOR2, RCSD1, RDH5, REEP2, RET, RETREG1, RFX8, RGMB, RGS16, RGS17, RGS20, RGS9, RHOQ, RIMBP3B, RIMS1, RIPOR2, RIPOR3, RNASEL, RNF150, RNF157, RNF182, RNF212, RNLS, ROBO2, ROBO3, ROR2, RRAD, RSPH9, RTL5, RTN1, RUNX2, RUNX3, RYR1, S100A4, S1PR2, SACK1H, SALL1, SALL2, SARDH, SATB2, SCD, SCG2, SCG5, SCN2A, SCN9A, SCUBE3, SDC1, SDC2, SDC4, SDK1, SDK2, SEC16B, SECTM1, SELENOP, SEMA3B, SEMA3C, SEMA5A, SEMA6D, SEMA7A, SEPTIN4, SEPTIN5, SERPINA3, SERPINA9, SERPINB7, SERPINF1, SERPING1, SERTAD4, SESN3, SETBP1, SFMBT2, SFRP1, SFRP2, SFRP4, SGCA, SGCD, SGCE, SGIP1, SH2B2, SH2D4A, SH2D5, SH3PXD2A, SHANK2, SHOX2, SIGLEC15, SIX1, SIX2, SIX4, SLC12A8, SLC13A3, SLC14A1, SLC15A1, SLC15A3, SLC16A12, SLC16A2, SLC16A6, SLC1A3, SLC20A2, SLC22A17, SLC28A3, SLC29A2, SLC2A1, SLC2A10, SLC2A12, SLC2A13, SLC2A3, SLC30A10, SLC38A4, SLC39A11, SLC39A6, SLC44A3, SLC45A1, SLC46A1, SLC4A3, SLC4A4, SLC67A1, SLC6A1, SLC6A15, SLC6A7, SLC6A9, SLC7A14, SLC7A4, SLC8A1, SLC9A9, SLITRK2, SLITRK5, SMARCD3, SMIM10, SMIM3, SMOC1, SNAI2, SNAP25, SNCB, SNTA1, SNTB1, SNX32, SOCS2, SOD3, SORCS2, SORT1, SOX11, SOX5, SOX9, SP140, SPATA18, SPEF2, SPEG, SPIN2A, SPINK1, SPON2, SPRED2, SPRY1, SPTBN4, SPTLC3, SQLE, SRL, SSBP2, SSC5D, SSPN, SSTR2, ST6GAL2, ST8SIA1, STAC, STAC3, STAMBPL1, STAT4, STBD1, STC1, STC2, STEAP3, STK17B, STK33, STMN3, STRA6, STX1B, STXBP6, SUGCT, SULT1C4, SUSD2, SV2A, SVEP1, SYDE1, SYNC, SYNDIG1, SYNGR1, SYNGR3, SYNPO2, SYNPO2L, SYT7, SYTL2, SYTL5, TAGLN, TANC2, TBX15, TBX2, TBX3, TBX5, TBXA2R, TCEA3, TCEAL7, TCF21, TEAD1, TEAD3, TEC, TENM2, TENM4, TENT5A, TET1, TFAP2C, TGFB2, TGFB3, THBS2, THNSL2, THY1, TIAM1, TIMP3, TIMP4, TLE4, TLN2, TLR2, TLR3, TM7SF2, TMEFF2, TMEM108, TMEM119, TMEM132B, TMEM132D, TMEM158, TMEM191C, TMEM198, TMEM200B, TMEM45A, TMEM47, TMEM8B, TMOD2, TMSB15A, TMTC1, TNC, TNFRSF11B, TNFRSF19, TNFRSF6B, TNNC1, TNNC2, TNNI1, TNNT2, TNNT3, TNS3, TOB1, TOM1L1, TPBG, TPD52L1, TRERF1, TRHDE, TRIB2, TRIM55, TRIM6-TRIM34, TRNP1, TRO, TRPA1, TRPC4, TRPC6, TRPV2, TSC22D3, TSHZ3, TSLP, TSPYL5, TTC9, TUB, TUBB2B, TUSC3, TWIST1, TXNIP, UACA, UBA7, UBE2L6, UCN2, UCP2, UGCG, UNC5B, USP6, UST, VANGL2, VASN, VAT1L, VAX2, VCAM1, VCAN, VDR, VEGFA, VGF, VGLL3, VIPR1, VLDLR, VSTM4, VWA1, WDFY2, WNT16, WNT2B, WNT5A, WNT5B, WNT7B, WWC1, XAF1, XDH, XIRP1, ZBTB16, ZBTB46, ZCCHC24, ZFHX4, ZFP36L2, ZIC1, ZIC2, ZIC4, ZIC5, ZIK1, ZNF135, ZNF154, ZNF239, ZNF334, ZNF382, ZNF385D, ZNF395, ZNF397, ZNF415, ZNF433, ZNF439, ZNF454, ZNF488, ZNF558, ZNF559-ZNF177, ZNF563, ZNF585B, ZNF655, ZNF662, ZNF667, ZNF671, ZNF69, ZNF844, ZNF853, ZNF883, ZP1, ZSCAN18
